Paper: PMC8530185
Source: Rummagene, which extracts columns of genes from supplementary tables. Genes are given as human symbols even where the study used another organism, and not in the table's order.

Column: fonc-11-704703.nxml--Target_gene
Caption: current research to identify the relationship between exosomal ncRNAs and BCa more clearly ( **Table 1**)  The biological functions of exosome-derived ncRNAs in bladder cancerPTENERFESM1PRC1DUSP1UBIAD1FZD8–WNT5APROX1ABCB1SNAI1, etc.miR-30c
Genes (10): ABCB1, DUSP1, ERF, ESM1, FZD8, PRC1, PROX1, PTEN, UBIAD1, WNT5A
